Gene lists read by software from the paper's tables and supplementary files (Rummagene). Names were converted to human gene symbols, whatever the organism studied; row order is not kept.

Genes (5): C3 C4A C5 C6 C7
Column: asj-2019-0053.nxml--Cervical_vertebrae
Caption: in one case (3.6%). The distribution of the cervical spine levels is described in **Table 1**  Distribution of the instrumented cervical vertebral bodiesC3C4C5C6C7Total

Paper: PMC7010507
